Gene lists read by software from the paper's tables and supplementary files (Rummagene). Names were converted to human gene symbols, whatever the organism studied; row order is not kept.

Genes (24): IL18, IL27, CCL7, CXCL10, IL5, IL10, IL22, IL6, IL15, LIF, CCL2, CCL3, IL3, IL4, CXCL5, IL2, IL31, IL9, IL13, CCL4, CCL5, CXCL1, IL17A, CXCL2
Column: 41590_2026_2715_MOESM10_ESM.xlsx-Sheet1-Unnamed_1

Paper: PMC13792943
